Paper: PMC8876102
Source: Rummagene, which extracts columns of genes from supplementary tables. Genes are given as human symbols even where the study used another organism, and not in the table's order.

Column: membranes-12-00154.nxml--MiRs
Caption: using HOT FIREPol EvaGreen Q-PCR mix plus (Solid BioDyne), the primer sequences defined in **Table 1**  Primer sequences employed to measure miRNA sequences and gene expressionmiR-1-3pmiR-6727-5pmiR-3665miR-4787-5pmiR-21-5pGenePrimerRNU6SNORD-72YWHAZGAPDHRPL13αKRASEDEM3PIP5K1CZNF584IGF1RGLI4LEPROTL1SYNGR1PRXUniversal Reverse Primer
Genes (11): YWHAZ, IGF1R, GLI4, KRAS, PRX, EDEM3, LEPROTL1, GAPDH, SYNGR1, PIP5K1C, ZNF584
